Paper: PMC11727482
Gene lists read by software from the paper's tables and supplementary files (Rummagene). Names were converted to human gene symbols, whatever the organism studied; row order is not kept.

Column: 12983_2024_555_MOESM2_ESM.xlsx-SupplementaryS1-Unnamed_1
Genes (9): AK1, AK2, AK3, AK4, AK5, AK6, AK7, AK8, AK9
